Paper: PMC4436131
Source: Rummagene, which extracts columns of genes from supplementary tables. Genes are given as human symbols even where the study used another organism, and not in the table's order.

Column: pone.0127075.s005.xlsx-Sheet1-Unnamed_11
Caption: Cd36, Ntrk2, Igh-VJ558, Srgap3, Tram1, Snrpn, Rbp1, Cyp2b10 and Cyp2c29 (see Fig 3b and **S3 Table**)  Sequential approach gene selection.(XLSX)  Click here for additional data file
Genes (24): MAU2, SRGAP3, MECOM, CD36, EIF4E2, TMEM134, CYP2C8, H2BC18, NEK6, DCTN1, SNRPN, CDS2, PDZK1IP1, ECHDC2, CYP2B6, TCEAL8, TRAM1, RBP1, DDT, NTRK2, PIGT, NAP1L3, LYSMD2, GSPT2
